Source: Rummagene, which extracts columns of genes from supplementary tables. Genes are given as human symbols even where the study used another organism, and not in the table's order.

Genes (665): CDC25A RBM12B CCDC171 DHX38 OPRL1 MOB3C CDH13 GPSM1 NKD1 RNF181 PYGO1 KIFC1 TUBG1 MTRR ANTKMT KIF5B ETHE1 ARSA PALS1 DDX3Y GNPNAT1 TPGS1 HAND2 MCM6 TM2D1 ELN ZNF205 R3HCC1L TARS1 BPHL CFAP43 BMP2K BLOC1S1 SCYL1 LUC7L2 POU3F1 MS4A15 ECHDC2 ELOVL2 CTPS1 STRN SPOP IGSF8 SPIN1 RPL19 SRPK1 HSP90AA1 USP51 PAG1 NUP50 ECH1 ASH1L PASK NUP160 ZNF417 CCDC88B ZNF569 SPPL2B SNAP23 ASPSCR1 ARL2BP NDUFS7 CCDC90B SNX19 GTPBP4 GLS ULBP2 COX7C COG3 LTBP3 KRTAP5-10 TPH1 GTF2I KANSL3 ETF1 ZNF7 ZNF395 BORCS8 S100A13 NDUFS3 PKLR UBE3D FBXL18 NFKB1 SLC25A19 PYROXD2 NR2C2 SMAD9 ADAMTS2 MOB2 TRAF2 DRC11 PHYKPL DYDC2 ZNF526 ATG12 TRMT9B ROR1 GSTM4 NSUN2 ZFTRAF1 DHX15 TTC32 SLC33A1 NOL8 QSER1 COL10A1 SPEG COPE RPS27L FSIP2 LDHAL6B C9orf85 PANX1 CCDC106 RIOK1 EXOC5 GP1BA EIF2S1 PVRIG BLTP3A CERCAM CCT2 UPF3B TECR ZNF500 HSCB HES6 CLYBL C2orf69 PDE11A PDF AEN KIF24 HAGH IFI27L2 TRA2B CAP1 ATP2B2 TSLIG1 ARHGEF19 COQ4 ACTN1 NDUFA2 PIF1 CDON DOT1L ACSF3 NCAPH EZH2 DIAPH3 HNRNPAB CANX ALG14 CSNK2A1 BDP1 OSBPL11 POLR3G SMYD5 PRPF38A FRAT1 ARFGEF3 SBNO2 ASCC3 CCDC159 IFT140 PM20D2 MTF2 CCT5 DENND1B BUB1B IGF2BP1 CIT CHIC2 TNRC6B ZNF221 SYT5 MMS22L CORO1B DEFB131B PEX13 NDUFS8 RPAP3 GABARAPL1 CCNK MT-CO2 KLHL15 IPPK POLR1B GPATCH8 VKORC1L1 PRMT5 E2F2 TEX15 AMER1 PCDHA5 ARHGEF26 ZNG1B ALMS1 UBE4A ALDH18A1 M6PR PHF13 SELENOI SHARPIN ANO8 CTSH KIF14 ADGRV1 DCLRE1B LOC102724594 TIPARP E2F3 HEXIM2 MPND USP37 CHERP NDUFB7 CTCF METTL26 CDKN1A TMEM129 AHR COX8A UBE2G2 LSG1 ZNF146 SLC22A5 TRAPPC9 MRPS26 CUL3 OBI1 SOX12 FBLL1 CHCHD6 CAND1 FREY1 SLC35G1 TRIM7 FBXO21 PLEKHG4 TXNL4A SLC5A6 EGFL7 AKR7A2 SLC50A1 DLG1 CCDC85B NOXA1 NUP155 DNMT1 ANO7 RHOG NAA35 DHRS4L2 EVA1C IL1RAP ORAI3 YJEFN3 COX6A1 C11orf68 PDLIM7 ANKRD11 CALM1 IFNGR2 L3MBTL3 COX6C SDC3 PARL PPP2R1B BCORL1 PRX IPO4 LSM8 RDH8 RBM28 GNPTG CCAR2 LAMB2 DBF4B EMP3 MDN1 DNALI1 HNRNPM AP5B1 TMEM256 EPB41L2 MED22 NIT1 EIF4EBP2 MT1X ENO3 AHI1 CD14 KLHL5 TARBP2 CSTF2 FLNB C1orf54 CNOT9 ATP5MC1 ZNF234 KLHL25 MED25 MFN1 POLR2I MYL6B RCC1L LIMD2 GYG1 PLD3 URGCP-MRPS24 FERMT1 ABCD2 GLB1L PHTF2 RTL9 RAP1GAP TSR1 CD300LG PLEKHG3 B9D1 CHAF1A MARCHF6 NUDT8 NUCLEOLIN RIF1 FBXL5 MOSMO NBDY KIF5C KMT5A SMC4 RPL12 ABHD8 DNAH8 CRAT CCS TAF10 PKP4 PRPS1 MRM3 SFXN1 BTBD19 PHPT1 TOMM5 RAB38 PPCS RPL18A CENPE CBX1 CPSF7 FNDC10 TXNDC17 TMEM205 NDUFB3 DDTL PSMD1 PRDM10 REL PCBP2 BCKDK PPA2 DDAH2 ACR RSBN1L PCF11 LHPP PCDHB2 RALGAPA2 TNPO2 INPP5J PRDX1 CNOT1 PCNA NOP58 PBLD TMEM38B RAD54L OGFOD1 YPEL3 DRC8 TSPO IDH3G KIF18B ZNF667 COMMD4 GPR75 MCTS1 VPS28 TOMM40L TMEM187 RFC2 RTKN2 GSTP1 DNAJB6 STYX MED13L COX5A TENM4 GEMIN4 RNF166 STT3A PNN ATP13A3 VEGFB WDR81 EPOR RWDD3 ZDBF2 PSAP MAD2L1 WDR53 ACOT8 FNDC5 RIOX2 SEC11C PAEP ABCC5 ABHD16A SMIM14 SFMBT1 ZC3H18 ZDHHC12 SLC12A5 DUSP15 RAB32 CYP4F12 CHD7 CALCOCO1 CAPNS1 RPL39 FAM229B PPP1R9A GPCPD1 SELENOH ACBD4 HIKESHI TICRR RXRB SLC9A9 TMEM147 ZNF699 H1-10 ERCC8 BBLN PTK2B ARL13B ZNF628 UBB LRP12 SMYD2 NRXN2 HDAC4 RRP7A ATXN1L GPRC5A POP1 NOC3L FAM53C SEZ6L2 ACTR10 PFDN5 MPHOSPH9 AK3 PALLD KRABD4 RBM19 CFDP1 BAZ1A KLHL23 MICOS13 GALK1 NINJ1 RHPN2 TUBD1 HSPA1A NUDT18 STRN3 INPP5A CD9 NOMO3 MASTL KPNA1 MRPL40 LARP4B PCBD2 CLTB NOLC1 DPP7 ITPR2 EXOC6B LMNB1 STK4 MCM10 RELT MRPL47 FZD2 ZDHHC24 PRMT2 SUV39H2 TOP3A ZNF609 SIPA1 DNAJC30 ARRDC4 TOPORS UBALD2 NR1D1 EDRF1 RAD54B WEE1 ARIH2 SC5D RANBP10 CFAP68 ATP23 FBXO32 NUS1 ZC3H4 MZT2A SLC12A2 BAZ1B PNP YPEL5 ACHE WASF1 NDUFAB1 DHRS1 SMARCC2 ZNF419 PPP6R3 PSMC1 ISCA2 SUZ12 ZRANB2 WRNIP1 ISG20L2 ACLY ZNF713 PUS7 ARHGAP39 ASPM NADSYN1 KIF2C CDC37 ZNF700 COX6B1 MYBBP1A LUC7L3 ALOX12 SF3A1 CDK6 U2AF1 ZFY DCAF12 SLC5A10 NDUFAF3 TLE5 SLC10A7 TMEM223 REX1BD H2BC15 BABAM1 TFAM MAP3K21 IMPDH1 DHRS4 HAAO DBI ZNF541 MSH6 UCHL5 HOMER1 DHODH MATK MYBL2 MED12L HYCC2 SIX5 KAT6A MCM8 ZCWPW1 MAP3K9 KIDINS220 NIPA1 TSR3 RPL26L1 TPP1 ELFN1 RNF208 PPRC1 PFDN6 ASPH SKP2 MAP1B BEX3 NUDT1 ZNF695 KCNAB2 CD81 SDC1 COA4 PPFIA3 PARG MT2A MRPL57 FLVCR1 NUDT22 LEMD3 POLR3GL KRTAP19-1 NTHL1 AFDN DNAI4 GSTCD HOXA13 RBBP5 RPS8 NFE2L1 CES2 ARHGAP23 NAA10 BRI3BP ZNF184 LDHB RNF4 THAP12 TMEM134 MED11 EIF4E1B FBXL8 URB2 TUSC1 NPC2 LETM1 DIAPH1 POLA1 NUP205 RILP CLTC SSR4 CSNK2A3 CRIPT FBXW9 CPOX BIK ZDHHC14 CSNK2B WDCP MRPL34 DOCK11 WDR91 TAF12 MAN1A2 RNF152 XPO6 SLC7A6 TCOF1 TSPYL2 TXN MAPRE1 NXF1 VKORC1 SAPCD1
Column: 13046_2026_3734_MOESM1_ESM.xls-831_genes_IFNGvs_IFNG-FK-gene_name

Genes (659): PABPC4 ADGRG1 ACACB MRO DIP2A SH3BP5 GNAO1 ROBO2 BASP1 SLC25A5 HLA-G NIPAL3 ECE1 MAN2C1 S100A16 MEGF8 MCM2 SLC24A5 ZNF778 PEG10 HS3ST1 CUEDC1 DPYSL3 ARB2A ABHD12B FBXO9 LTA4H ACSL5 ANKRD27 SSX2 FRMD3 AGAP4 UBL3 IFRD1 FAM107B PHLDB2 EMILIN1 BRF2 CRTAP SETD6 TET3 MTHFD1 FAM184A EYA4 PPARGC1B SYNJ2 RABGAP1L FRMD4B CYGB REXO4 MARK1 DNM3 SEL1L3 FAT1 TTC21B CPNE2 RAB31 HEBP1 RPE65 WDR20 ID4 PRMT1 PATJ LONRF2 MANBA EPHA10 MC1R CNDP1 DSP DSG2 CENPO NRAP PTPN12 ZC3H11B MAP1A PDZRN3 SLC5A4 TXLNG HK2 ZNF439 RXRG ZNF827 STK10 APC TNFRSF19 PLCG1 FRY HMCN1 UNC119B GBE1 JRK FARP2 EPB41L4A WFDC1 PAK3 ZNF595 XPO4 SLC8A1 AMOTL1 TYMS RAB7B LPAR1 SPTBN1 FAM168B FANCE SERTAD4 TBC1D7 TCP1 ARID3B KCNS3 SPOCK1 TRMT61B GJB1 ABCB4 KCTD20 FARP1 GRIK2 ANKRD44 PTPN14 FAM86B2 ZFPM2 CHPT1 SH3PXD2B SAMD13 ZNF33B FSCN1 SESN3 PLCL1 THBS3 PXN TUBB4A CERK BTBD7 HKDC1 PGPEP1 GDF11 ODC1 FADS1 DFFA SOX6 APEX1 NSMAF TBC1D1 AK7 HIP1R SPRY2 EXO1 DIS3L ARHGAP31 FAM184B PLAG1 ANKRD33B CHST6 SPATA31C1 USP1 H2AZ1 MBOAT2 NEDD9 MAPRE2 SLC23A2 GFOD1 AMACR DHFR MSI1 ATP1A1 DST RPL7 SERPINE2 LRPPRC MAP7D3 SMS TRAM1L1 SPRING1 MEGF9 EIF2A GASK1B TPPP MYO19 CLMP ADAMTSL3 HRK GPR161 CBX5 MS4A7 PTPRK PDXDC1 CYB5R5 TSPAN12 NMNAT1 GDI2 CSPG4 GJC1 AMHR2 OSBPL9 DRP2 MFSD12 GAGE12J LDB3 TRAF3IP2 PTCH1 MMP16 RMI2 TET1 HIRIP3 MTURN TMPRSS11F SMG9 RGMB SUMF2 SYNJ1 RSL24D1 HEATR5B TENM3 SIRAL2 CDCA5 POLR1E KANK2 PHGDH INKA1 PRDM7 JADE3 CNTF KITLG DNAJB14 MOAP1 DDX46 LETMD1 GAB2 COL25A1 HIC2 LITAF MTREX BFSP1 RAB30 IER5 MIMS2 RNF212B GNL3L PRKAR1B AFAP1 MARCHF3 TTC3 CEP57 INPP4B PLXNB3 FRMD6 DPEP1 RBM20 TMTC2 ORC1 EIF4B GINS4 TLCD1 ARHGAP32 KIF3C NBPF1 TNIK BORCS7 BAZ2B ERBB2 THEM4 INPP5F FCER1G AKT3 DTL TES SLC38A8 PPM1G PPCDC ITPK1 TWNK ZNF770 PDE8A CEMIP2 SCMH1 POPDC3 TEX14 ZFYVE9 NEIL3 PLEKHB1 TMED8 YPEL2 RBMX TMX4 ULK2 SHROOM3 TMEM168 DSCC1 KCTD7 HASPIN NPHP4 TCEANC2 PTPN13 WWC1 APBA2 REPS2 FAM149B1 SSRP1 CDK14 SERPINA5 PGM2L1 KCNIP3 CAV1 LIG1 EIF3A DLGAP1 ZDHHC11B FBN2 PCLO SYK CCNB1IP1 TTI1 PLEKHA2 ST6GALNAC3 SOCS2 FANCI CLDN11 SLC35F2 PRKD1 SINHCAF FANCD2 CSDE1 ESR2 CMAS NLN TM4SF18 LRGUK OSGIN1 CEP131 SEMA6D FANCA LHFPL4 ANK3 SETD9 CTNNAL1 PROM1 CD22 RCN2 MVB12B FABP6 CYB5R2 JAZF1 TLR6 TMEM163 SLC16A10 PLEKHJ1 IPO7 LDB2 PARVB DDX3X NT5DC2 FBN1 FAM174B PTGR3 CMTM4 EIF5 GYG2 SACS LZIC CLDN20 IARS2 ITGA6 UNC80 HSPD1 PPARA KHDRBS3 UIMC1 RPS6KA3 TRIM48 MAML2 SMARCC1 RASEF TOP2B PCDH17 GLUL EIF2B5 MRPL30 IARS1 EPHA3 CMBL RRM1 NCEH1 CTBP2 LCP1 CUBN DNAJC22 FHL1 SH2B3 RGS20 PEA15 FAXDC2 ZNF551 FAM13B KBTBD6 RGP1 MAPKAP1 RFLNB KIAA1549 CS CPB2 GATD1 PRR11 CNTLN ADGRA3 SLC37A2 MICAL2 AIFM1 ATP2B4 SKA3 DUSP5 MMS19 UACA JPT2 MAML3 NARS2 TUBA1C WDR76 PHLPP1 THOC5 STARD13 SMC1B RFTN2 RBFOX2 RARS2 ERBB3 NMT2 IL6R FAT2 SLC37A4 TUBB2A POPDC2 CCT6A STRBP SLC1A4 CEBPG PRKDC MTCL2 PDSS1 SATB1 PRIM1 FCHSD2 USO1 IPO5 ADAMTS17 GPAA1 USP13 EIF3L ADCY2 PDE3B KLHL6 MGAT5 LRRK2 JAG1 PLCB4 PIK3R1 MYO5A PIK3CB HEY1 LRBA UCN2 ATF4 PPM1L METTL9 LPGAT1 DYNC2H1 FASTKD1 CDC6 ZBED2 SIPA1L2 HBS1L ABCB7 APPL2 TUBB CILK1 MTA1 TMEM97 SLC18B1 PTDSS1 STRADB AGXT2 RPS6KA2 ATP6V0A4 FGD1 MUC19 PRKCD ZNF664 SPTAN1 ABCB5 BCHE ITGA7 RUBCNL NAP1L4 UBASH3B SLC29A1 BRWD3 TUBA1B BTBD10 PLCB1 TNFRSF10B C2CD3 SLC25A13 SNX5 SAAL1 ZNF704 ENTPD1 SLC22A23 CHD1 LAMB1 SPRY4 SLC39A8 LPCAT2 SH3TC2 ZMAT3 CHRDL2 CHML ATL1 BCL7A KCNJ12 CFAP61 DAB2 NBPF9 LRG1 NAP1L1 TTYH2 BAG1 XPNPEP1 EDNRB NKAIN4 TNFAIP3 ITIH5 PLEKHO1 ABTB2 MINAR1 EEA1 CIRBP ADCY3 GADD45A CHAF1B PITHD1 EGR2 PLCXD1 ANKMY2 NME9 MAP2 KATNAL1 DYM XRCC2 RINT1 MCAM CTNNBIP1 RPL5 STK24 SLC20A1 GMCL1 PSD3 POGLUT3 ARG2 RGS12 ADAT1 SBNO1 UBE4B SGMS1 SLC25A3 CTDSPL PSMC3IP SSBP3 IL27RA USP34 FAM124B LSAMP NCAM1 MICAL3 EMILIN2 TEKTIP1 ZBTB38 CEP170 RNF19A FAM3C CCND1 LYPD3 DNAH17 UGGT1 SAMM50 COLGALT2 FYN MCOLN3 CLASP2 RCC1 TUBB2B NBPF19 HSP90AB1 UTRN MARS2 CEP85L TAF15 ST8SIA1 C1orf21 MAP7D2 NPPC SNTB1 STK17A PMP2 FZD1 NFIX ZNF367 IVNS1ABP CCNG1 GRB10 SMG6 DUSP16 MCTP1 DAP3 TARS3 POLR3D NIBAN2 PTPRZ1 RCAN1 TRIM9 HSPA8 MAGED4 RASA3 TMEM229B TJP2 SLC31A1 PDK4 OPHN1 MTMR2 KPNB1 GNG2 PCSK6 GPR158 SOBP PDE4DIP PHACTR1 MEX3C NCAPD3 LDLRAD4 MYLK3 SWAP70 PDLIM3 HEATR1 ASB4 ONECUT2 BHLHE40 MYO10 TASOR2 TSC22D1 ALDH1A1 NES LRATD2 KIF13A PLAT LGR4 AGPAT5 ZC3H13 MRPL37 HNRNPA1 ADAM23 CFAP20DC
Column: 13046_2026_3734_MOESM3_ESM.xls-DOWN_IFNG_vs_UN-gene_name

Paper: PMC13326467
